Source: Rummagene, which extracts columns of genes from supplementary tables. Genes are given as human symbols even where the study used another organism, and not in the table's order.

Genes (33): ABL1, ADAMTS19, ANKRD18B, ANKRD36, ARAP3, ATR, C1orf159, CFAP119, CSAG1, DYSF, FCGBP, FOXD4L3, GAGE12J, GOLGA6L10, GOLGA6L4, KRTAP9-2, KRTAP9-9, MT-ND2, MZT2A, NBPF12, NLRC3, NUTM2B, ORM2, PAGE2, PLIN2, PRAMEF13, RAF1, SEMA4C, SPATA31A3, SSTR5, TENM1, ZNF638, ZXDA
Column: EMMM-15-e17078-s005.xlsx-Homozygous-HGNC; EMMM-15-e17078-s005.xlsx-Homozygous-HGNC_1
Caption: the NHLBI Exome Sequencing Project, and an in‐house database of 197 sequenced samples (Dataset **EV1**)  Dataset EV1  Click here for additional data file

Genes (33): ABL1, ADAMTS19, ANKRD18B, ANKRD36, ARAP3, ATR, C1orf159, CFAP119, CSAG1, DYSF, FAM86B1, FCGBP, GAGE12J, GOLGA6L10, GOLGA6L4, KRTAP9-2, KRTAP9-9, MT-ND2, MZT2A, NBPF12, NLRC3, NUTM2B, ORM2, PAGE2, PLIN2, PRAMEF13, RAF1, SEMA4C, SPATA31A3, SSTR5, TENM1, ZNF638, ZXDA
Column: EMMM-15-e17078-s005.xlsx-Homozygous-Gene
Caption: the NHLBI Exome Sequencing Project, and an in‐house database of 197 sequenced samples (Dataset **EV1**)  Dataset EV1  Click here for additional data file

Genes (28): ABL1, ADAMTS19, ANKRD18B, ANKRD36, ARAP3, ATR, C1orf159, CFAP119, CSAG1, DYSF, FAM86B2, FOXD4L3, GAGE12J, GOLGA6L4, KRTAP9-2, KRTAP9-9, MZT2A, NLRC3, NUTM2B, ORM2, PAGE2, PLIN2, RAF1, SEMA4C, SSTR5, TENM1, ZNF638, ZXDA
Column: EMMM-15-e17078-s005.xlsx-Homozygous-ENSG
Caption: the NHLBI Exome Sequencing Project, and an in‐house database of 197 sequenced samples (Dataset **EV1**)  Dataset EV1  Click here for additional data file

Genes (27): ABL1, ADAMTS19, ANKRD18B, ANKRD36C, ARAP3, ATR, C1orf159, CFAP119, CSAG1, DYSF, FAM86B2, FCGBP, FOXD4L3, GAGE12D, KRTAP9-2, KRTAP9-9, MT-ND2, ORM2, PAGE2, PRAMEF13, RAF1, SEMA4C, SPATA31A3, SSTR5, TENM1, ZNF638, ZXDA
Column: EMMM-15-e17078-s005.xlsx-Homozygous-Entrez_Gene_Name
Caption: the NHLBI Exome Sequencing Project, and an in‐house database of 197 sequenced samples (Dataset **EV1**)  Dataset EV1  Click here for additional data file

Genes (22): ADAMTS19, ANKRD18B, ARAP3, C1orf159, CFAP119, FCGBP, GAGE12J, GOLGA6L10, GOLGA6L4, KRTAP9-9, NBPF12, NLRC3, NUTM2B, ORM2, PLIN2, PRAMEF13, RAF1, SPATA31A3, SSTR5, TENM1, ZNF638, ZXDA
Column: EMMM-15-e17078-s005.xlsx-Homozygous-GeneNames
Caption: the NHLBI Exome Sequencing Project, and an in‐house database of 197 sequenced samples (Dataset **EV1**)  Dataset EV1  Click here for additional data file

Genes (37): ADAM29, ADGRV1, B4GALNT3, CCDC27, CCDC74B, CST5, DNAH8, GOLGA6L10, GOLGA6L4, GSTT2, HAO2, ITPKB, KAZN, LILRA2, LILRB1, LRP1B, MAGEC1, MZT2B, NBPF10, NBPF12, PLB1, POTEF, PRAMEF6, PTPDC1, QRICH2, SLC26A9, SLC39A10, SLC47A1, SPATA31A3, TBC1D3B, TMEM81, TSPEAR, TUBB8, VCX3B, WRN, ZNF717, ZSCAN5C
Column: EMMM-15-e17078-s005.xlsx-Compound_Hets-HGNC; EMMM-15-e17078-s005.xlsx-Compound_Hets-HGNC_1
Caption: the NHLBI Exome Sequencing Project, and an in‐house database of 197 sequenced samples (Dataset **EV1**)  Dataset EV1  Click here for additional data file

Genes (36): ADAM29, ADGRV1, B4GALNT3, CCDC27, CCDC74B, CST5, DNAH8, GOLGA6L10, GOLGA6L4, GSTT2, HAO2, ITPKB, KAZN, LILRA2, LILRB1, LRP1B, MAGEC1, MZT2B, NBPF10, NBPF12, PLB1, POTEF, PRAMEF6, PTPDC1, QRICH2, SLC26A9, SLC39A10, SLC47A1, SPATA31A3, TBC1D3B, TMEM81, TSPEAR, VCX3B, WRN, ZNF717, ZSCAN5C
Column: EMMM-15-e17078-s005.xlsx-Compound_Hets-Gene
Caption: the NHLBI Exome Sequencing Project, and an in‐house database of 197 sequenced samples (Dataset **EV1**)  Dataset EV1  Click here for additional data file

Genes (32): ADAM29, ADGRV1, B4GALNT3, CCDC27, CCDC74B, CST5, DNAH8, GOLGA6L4, GSTT2, GSTT2B, HAO2, ITPKB, KAZN, LILRA2, LILRB1, LRP1B, MAGEC1, MZT2B, PLB1, POTEF, PRAMEF6, PTPDC1, QRICH2, SLC26A9, SLC39A10, SLC47A1, TMEM81, TSPEAR, VCX3B, WRN, ZNF717, ZSCAN5C
Column: EMMM-15-e17078-s005.xlsx-Compound_Hets-ENSG
Caption: the NHLBI Exome Sequencing Project, and an in‐house database of 197 sequenced samples (Dataset **EV1**)  Dataset EV1  Click here for additional data file

Genes (31): ADAM29, ADGRV1, B4GALNT3, CCDC27, CCDC74B, CST5, DNAH8, GSTT2B, HAO2, ITPKB, KAZN, LILRA2, LILRB1, LRP1B, MAGEC1, MZT2A, PLB1, POTEF, PRAMEF5, PTPDC1, QRICH2, SLC26A9, SLC39A10, SLC47A1, SPATA31A3, TBC1D3B, TMEM81, TSPEAR, TUBB8, VCX3B, WRN
Column: EMMM-15-e17078-s005.xlsx-Compound_Hets-Entrez_Gene_Name
Caption: the NHLBI Exome Sequencing Project, and an in‐house database of 197 sequenced samples (Dataset **EV1**)  Dataset EV1  Click here for additional data file

Genes (22): ADAM29, ADGRV1, B4GALNT3, CCDC27, CCDC74B, CST5, DNAH8, GOLGA6L10, GOLGA6L4, GSTT2, LILRB1, MAGEC1, NBPF10, NBPF12, PRAMEF6, QRICH2, SLC26A9, SPATA31A3, TBC1D3B, TMEM81, VCX3B, ZNF717
Column: EMMM-15-e17078-s005.xlsx-Compound_Hets-GeneNames
Caption: the NHLBI Exome Sequencing Project, and an in‐house database of 197 sequenced samples (Dataset **EV1**)  Dataset EV1  Click here for additional data file

Genes (460): AACS, ABCA5, ABCA6, ABCA9, ABCC2, ABHD11, ABHD16A, ABI3BP, ACOT12, ADAMTS12, ADAMTS6, ADAMTS7, ADAMTSL3, ADAMTSL5, ADCY8, ADGB, ADGRA2, ADGRD2, ADGRG7, ADGRV1, AFF1, AGAP2, AGBL1, AGMO, AHNAK, AHNAK2, AKAP13, AKAP17A, ANKRD30A, ANKRD35, ANKRD50, AQP7, ARFGEF3, ARHGAP11B, ARHGEF11, ARHGEF40, ARID3B, ARSG, ATP10D, ATP13A4, ATP2C2, ATP5MF, AVIL, B3GALT5, BCAM, BCL9L, BCLAF1, BDP1, BEND6, BHLHE22, BLVRA, BMP8A, BMPER, BRI3BP, BRWD1, BTD, C1RL, C5orf52, C8A, C8B, C8orf48, CABIN1, CACNA2D4, CADPS, CAPN11, CASKIN2, CASP2, CASP5, CASS4, CCDC158, CCDC27, CCDC74B, CCDC9B, CCP110, CD163L1, CDCA7L, CEACAM1, CEACAM5, CECR2, CELSR2, CEP57L1, CES3, CFAP54, CFAP70, CHDH, CHRNB3, CIDEC, CIMIP2B, CLCA4, CLCN1, CLCNKB, CLDN4, CLEC16A, CMYA5, CNOT12, COG5, COL14A1, COL2A1, COL4A1, COL7A1, COQ9, COX14, CPA4, CPE, CPNE7, CPO, CREB3, CROCC, CSF3R, CST5, CTCFL, CX3CL1, CYP2B6, CYP2E1, CYP4F8, CYTH3, DAB2, DACT1, DGCR2, DGKI, DLG5, DMKN, DNAAF8, DNAH14, DNAH3, DNAH8, DOCK8, DOK3, DPPA4, DYNLT4, DZANK1, E2F8, ECSIT, EDC3, EFNA3, ELMO1, ENDOU, EPB41, EPB41L4A, EPS15L1, EPYC, ERCC6, ERI2, ESS2, EXOSC9, F2RL1, F7, FAM110C, FAM186A, FAM217A, FANCG, FANCL, FASN, FAT4, FBN1, FBXO34, FCRL3, FHIP2B, FHOD1, FNDC1, FRG2B, FRYL, FUOM, GALR1, GATAD2A, GDPD3, GEMIN6, GGCT, GGT5, GGT6, GJB3, GLRX5, GNA13, GOLGA6L6, GOLGA8F, GPR137B, GPR151, GPR37L1, GPX5, GSDMD, GSTT2, GSTT2B, GTPBP1, GTPBP3, GUCY1B1, HACD3, HAO2, HDC, HEPACAM2, HERC1, HK3, HMGXB3, HMOX2, HPS1, HPS4, HRNR, HSPA2, ICAM1, IFT122, IL17RA, IL36R, IL37, ILDR1, ILF3, IMP3, INPP5D, INSR, IQCC, IQCF6, ISG20L2, ITGA9, ITPKB, JAKMIP3, KARS1, KAZN, KCNMB3, KDELR3, KDM4D, KHNYN, KIAA1614, KIAA2013, KLHDC9, KLHL22, KLHL33, KRTAP10-1, KRTAP10-11, KSR2, LAIR2, LAMA2, LARGE1, LARP1, LCAT, LCE6A, LILRA2, LILRA4, LRGUK, LRP1B, LRRC19, LRTM3, LSG1, LYST, MAGEC1, MAML1, MASTL, MCF2L, MCM10, MEI1, MFSD6, MGA, MNMIP1, MOGAT2, MORC3, MROH1, MRPL11, MT-ATP6, MYH1, MYH2, MYL10, MYOZ1, MZT2B, NBPF10, NBPF12, NDUFV1, NECTIN2, NES, NFAT5, NFIC, NIPAL1, NIPSNAP3A, NLRP1, NLRP5, NOTCH1, NPFFR2, NUP155, NUP205, NUTM2D, OAZ3, OGFOD1, OPRM1, ORC3, OXLD1, P3H3, PARK7, PARM1, PARP9, PCNX4, PDE4A, PERP, PFKP, PGLYRP3, PHF3, PHLPP2, PHRF1, PHYH, PIWIL4, PLB1, PLCG2, PLCH1, PLD3, PLEKHA4, PLEKHG3, PLXNA4, PMFBP1, POLK, POLN, POTEF, PPM1H, PRAMEF1, PRAMEF12, PRAMEF17, PRAMEF5, PRAMEF6, PRB2, PRB3, PRICKLE2, PRKCSH, PRR22, PRSS35, PRSS55, PSG1, PSG7, PTAFR, PTPDC1, PTPN7, PTPRT, QRICH2, R3HDM1, RAB38, RASSF7, RBFA, REXO4, RGS12, RHPN2, RMC1, RNF175, RNF217, ROBO3, ROS1, RPL23A, RUMY4, SACK1B, SACS, SALL2, SAPCD1, SAYSD1, SCAI, SEC23B, SENP1, SETD6, SF3A2, SGCD, SHD, SHMT1, SHROOM3, SIGLEC10, SIPA1L3, SLC10A4, SLC12A4, SLC22A8, SLC26A9, SLC2A8, SLC35A3, SLC35G5, SLC39A10, SLC39A8, SLC47A1, SLC4A11, SLC6A13, SLC6A20, SLC71A2, SLCO2A1, SLCO4A1, SLIRP, SMCR8, SNTG1, SNX14, SPARC, SPATA31A3, SPATA31D1, SPATA31E1, SPMIP5, SPMIP7, ST7, STAB2, STAMBPL1, STAU1, STK10, SYNE2, SYTL2, TACC2, TAF5, TANC1, TAPBP, TBC1D20, TDRD6, TEAD2, TEX2, TFPI2, THAP10, THAP6, TM4SF5, TMEM121B, TMEM132C, TMEM214, TMEM81, TMPRSS13, TNFRSF1A, TNIP1, TNP2, TOR3A, TPH1, TPSAB1, TPSB2, TPTE, TRAPPC8, TRPM1, TSPEAR, TSPOAP1, TSPY2, TSPYL1, TSR1, TSSK3, TTC28, TTI1, TTN, TTYH3, TUBA3E, TXLNA, TXNDC8, UACA, UNC13D, UNC45B, USP17L2, UTRN, VCX3B, VPS13B, VSIG10L, WDR1, WDR81, WFS1, WRN, YARS1, ZBED4, ZBTB6, ZFAT, ZKSCAN2, ZKSCAN4, ZNF229, ZNF335, ZNF407, ZNF486, ZNF512, ZNF594, ZNF705G, ZNF717, ZNF732, ZNF772, ZNF839, ZNF875, ZZEF1
Column: EMMM-15-e17078-s005.xlsx-Hets-HGNC; EMMM-15-e17078-s005.xlsx-Hets-HGNC_1
Caption: the NHLBI Exome Sequencing Project, and an in‐house database of 197 sequenced samples (Dataset **EV1**)  Dataset EV1  Click here for additional data file

Genes (462): AACS, ABCA5, ABCA6, ABCA9, ABCC2, ABHD11, ABHD16A, ABI3BP, ACOT12, ADAMTS12, ADAMTS6, ADAMTS7, ADAMTSL3, ADAMTSL5, ADCY8, ADGB, ADGRA2, ADGRD2, ADGRG7, ADGRV1, AFF1, AGAP2, AGBL1, AGMO, AHNAK, AHNAK2, AKAP13, AKAP17A, ANKRD30A, ANKRD35, ANKRD50, AQP7, ARFGEF3, ARHGAP11B, ARHGEF11, ARHGEF40, ARID3B, ARSG, ATP10D, ATP13A4, ATP2C2, ATP5MF, AVIL, B3GALT5, BCAM, BCL9L, BCLAF1, BDP1, BEND6, BHLHE22, BLVRA, BMP8A, BMPER, BRI3BP, BRWD1, BTD, C1RL, C5orf52, C8A, C8B, C8orf48, CABIN1, CACNA2D4, CADPS, CAPN11, CASKIN2, CASP2, CASP5, CASS4, CCDC158, CCDC27, CCDC74B, CCDC9B, CCP110, CD163L1, CDCA7L, CEACAM1, CEACAM5, CECR2, CELSR2, CEP57L1, CES3, CFAP54, CFAP70, CHDH, CHRNB3, CIDEC, CIMIP2B, CLCA4, CLCN1, CLCNKB, CLDN4, CLEC16A, CMYA5, CNOT12, COG5, COL14A1, COL2A1, COL4A1, COL7A1, COQ9, COX14, CPA4, CPE, CPNE7, CPO, CREB3, CROCC, CSF3R, CST5, CTCFL, CX3CL1, CYP2B6, CYP2E1, CYP4F8, CYTH3, DAB2, DACT1, DGCR2, DGKI, DLG5, DMKN, DNAAF8, DNAH14, DNAH3, DNAH8, DOCK8, DOK3, DPPA4, DYNLT4, DZANK1, E2F8, ECSIT, EDC3, EFNA3, ELMO1, ENDOU, EPB41, EPB41L4A, EPS15L1, EPYC, ERCC6, ERI2, ESS2, EXOSC9, F2RL1, F7, FAM110C, FAM186A, FAM217A, FANCG, FANCL, FASN, FAT4, FBN1, FBXO34, FCRL3, FHIP2B, FHOD1, FNDC1, FRG2B, FRYL, FUOM, GALR1, GATAD2A, GDPD3, GEMIN6, GGCT, GGT5, GGT6, GJB3, GLRX5, GNA13, GOLGA8F, GPR137B, GPR151, GPR37L1, GPX5, GSDMD, GSTT2, GTPBP1, GTPBP3, GUCY1B1, HACD3, HAO2, HDC, HELZ2, HEPACAM2, HERC1, HK3, HMGXB3, HMOX2, HPS1, HPS4, HRNR, HSPA2, ICAM1, IFT122, IL17RA, IL36R, IL37, ILDR1, ILF3, IMP3, INPP5D, INSR, IQCC, IQCF6, ISG20L2, ITGA9, ITPKB, JAKMIP3, KARS1, KAZN, KCNMB3, KDELR3, KDM4D, KHNYN, KIAA1614, KIAA2013, KLHDC9, KLHL22, KLHL33, KRTAP10-1, KRTAP10-11, KSR2, LAIR2, LAMA2, LARGE1, LARP1, LCAT, LCE6A, LILRA2, LILRA4, LRGUK, LRP1B, LRRC19, LRTM3, LSG1, LYST, LZTS3, MAGEC1, MAML1, MASTL, MCF2L, MCM10, MEI1, MFSD6, MGA, MNMIP1, MOGAT2, MORC3, MROH1, MRPL11, MT-ATP6, MYH1, MYH2, MYL10, MYOZ1, MZT2B, NBPF10, NBPF12, NDUFV1, NECTIN2, NES, NFAT5, NFIC, NIPAL1, NIPSNAP3A, NLRP1, NLRP5, NOTCH1, NPFFR2, NUP155, NUP205, NUTM2D, OAZ3, OGFOD1, OPRM1, ORC3, OXLD1, P3H3, PARK7, PARM1, PARP9, PCNX4, PDE4A, PERP, PFKP, PGLYRP3, PHF3, PHLPP2, PHRF1, PHYH, PIWIL4, PLB1, PLCG2, PLCH1, PLD3, PLEKHA4, PLEKHG3, PLXNA4, PMFBP1, POLK, POLN, POTEE, POTEF, PPM1H, PRAMEF1, PRAMEF11, PRAMEF12, PRAMEF17, PRAMEF5, PRAMEF6, PRB1, PRB3, PRICKLE2, PRKCSH, PRR22, PRSS35, PRSS55, PSG1, PSG7, PTAFR, PTPDC1, PTPN7, PTPRT, QRICH2, R3HDM1, RAB38, RASSF7, RBFA, REXO4, RGS12, RHPN2, RMC1, RNF175, RNF217, ROBO3, ROS1, RPL23A, RUMY4, SACK1B, SACS, SALL2, SAPCD1, SAYSD1, SCAI, SEC23B, SENP1, SETD6, SF3A2, SGCD, SHD, SHMT1, SHROOM3, SIGLEC10, SIPA1L3, SLC10A4, SLC12A4, SLC22A8, SLC26A9, SLC2A8, SLC35A3, SLC35G5, SLC39A10, SLC39A8, SLC47A1, SLC4A11, SLC6A13, SLC6A20, SLC71A2, SLCO2A1, SLCO4A1, SLIRP, SMCR8, SNTG1, SNX14, SPARC, SPATA31A3, SPATA31D1, SPATA31E1, SPMIP5, SPMIP7, ST7, STAB2, STAMBPL1, STAU1, STK10, SYNE2, SYTL2, TACC2, TAF5, TANC1, TAPBP, TBC1D20, TDRD6, TEAD2, TEX2, TFPI2, THAP10, THAP6, TM4SF5, TMEM121B, TMEM132C, TMEM214, TMEM81, TMPRSS13, TNFRSF1A, TNIP1, TNP2, TOR3A, TPH1, TPSAB1, TPTE, TRAPPC8, TRPM1, TSPEAR, TSPOAP1, TSPY2, TSPYL1, TSR1, TSSK3, TTC28, TTI1, TTN, TTYH3, TUBA3E, TXLNA, TXNDC8, UACA, UNC13D, UNC45B, USP17L18, USP17L2, UTRN, VCX3B, VPS13B, VSIG10L, WDR1, WDR81, WFS1, WRN, YARS1, ZBED4, ZBTB6, ZFAT, ZKSCAN2, ZKSCAN4, ZNF229, ZNF335, ZNF407, ZNF486, ZNF512, ZNF594, ZNF705G, ZNF717, ZNF732, ZNF772, ZNF839, ZNF875, ZZEF1
Column: EMMM-15-e17078-s005.xlsx-Hets-Gene
Caption: the NHLBI Exome Sequencing Project, and an in‐house database of 197 sequenced samples (Dataset **EV1**)  Dataset EV1  Click here for additional data file

Genes (456): AACS, ABCA5, ABCA6, ABCA9, ABCC2, ABHD11, ABHD16A, ABI3BP, ACOT12, ADAMTS12, ADAMTS6, ADAMTS7, ADAMTSL3, ADAMTSL5, ADCY8, ADGB, ADGRA2, ADGRD2, ADGRG7, ADGRV1, AFF1, AGAP2, AGMO, AHNAK, AHNAK2, AKAP13, AKAP17A, ANKRD30A, ANKRD35, ANKRD50, AOC1, AQP7, ARFGEF3, ARHGEF11, ARHGEF40, ARID3B, ARSG, ATP10D, ATP13A4, ATP2C2, ATP5MF, AVIL, B3GALT5, BCAM, BCL9L, BCLAF1, BDP1, BEND6, BHLHE22, BLVRA, BMP8A, BMPER, BRI3BP, BRWD1, BTD, C1RL, C5orf52, C8A, C8B, C8orf48, CABIN1, CACNA2D4, CADPS, CAPN11, CASKIN2, CASP2, CASP5, CASS4, CCDC158, CCDC27, CCDC74B, CCDC9B, CCP110, CD163L1, CDCA7L, CEACAM1, CECR2, CELSR2, CEP57L1, CES3, CFAP54, CFAP70, CHDH, CHRNB3, CIDEC, CIMIP2B, CLCA4, CLCN1, CLCNKB, CLDN4, CLEC16A, CMYA5, CNOT12, COG5, COL14A1, COL2A1, COL4A1, COL7A1, COQ9, COX14, CPA4, CPE, CPNE7, CPO, CREB3, CROCC, CSF3R, CST5, CTCFL, CX3CL1, CYP2B6, CYP2E1, CYP4F8, CYTH3, DAB2, DACT1, DGCR2, DGKI, DLG5, DMKN, DNAAF8, DNAH14, DNAH3, DNAH8, DOCK8, DOK3, DPPA4, DYNLT4, DZANK1, E2F8, ECSIT, EDC3, EFNA3, EFNA4-EFNA3, ELMO1, ENDOU, EPB41, EPB41L4A, EPS15L1, EPYC, ERCC6, ERI2, ESS2, EXOSC9, F2RL1, F7, FAM110C, FAM186A, FAM217A, FANCG, FANCL, FASN, FAT4, FBN1, FBXO34, FCRL3, FHIP2B, FHOD1, FNDC1, FRG2B, FRYL, FUOM, GALR1, GATAD2A, GDPD3, GEMIN6, GGCT, GGT5, GGT6, GJB3, GLRX5, GNA13, GOLGA8F, GPR137B, GPR151, GPR37L1, GPX5, GSDMD, GSTT2, GSTT2B, GTPBP1, GTPBP3, GUCY1B1, HACD3, HAO2, HDC, HELZ2, HEPACAM2, HERC1, HK3, HMGXB3, HMOX2, HPS1, HPS4, HRNR, HSPA2, ICAM1, IFT122, IL17RA, IL36R, IL37, ILDR1, ILF3, IMP3, INPP5D, INSR, IQCC, IQCF6, ISG20L2, ITGA9, ITPKB, JAKMIP3, KARS1, KAZN, KCNMB3, KDELR3, KDM4D, KHNYN, KIAA1614, KIAA2013, KLHDC9, KLHL22, KLHL33, KRTAP10-1, KRTAP10-11, KSR2, LAIR2, LAMA2, LARGE1, LARP1, LCAT, LCE6A, LILRA2, LILRA4, LRGUK, LRP1B, LRRC19, LRTM3, LSG1, LYST, LZTS3, MAGEC1, MAML1, MASTL, MCF2L, MCM10, MEI1, MFSD6, MGA, MNMIP1, MOGAT2, MORC3, MROH1, MRPL11, MYH1, MYH2, MYL10, MYOZ1, MZT2B, NDUFV1, NECTIN2, NES, NFAT5, NFIC, NIPAL1, NIPSNAP3A, NLRP1, NLRP5, NOTCH1, NPFFR2, NUP155, NUP205, NUTM2D, OAZ3, OGFOD1, OPRM1, ORC3, OXLD1, P3H3, PARK7, PARM1, PARP9, PCNX4, PDE4A, PERP, PFKP, PGLYRP3, PHF3, PHLPP2, PHRF1, PHYH, PIWIL4, PLB1, PLCG2, PLCH1, PLD3, PLEKHA4, PLEKHG3, PLXNA4, PMFBP1, POLK, POLN, POTEE, POTEF, PPM1H, PRAMEF1, PRAMEF11, PRAMEF12, PRAMEF17, PRAMEF6, PRB2, PRB3, PRICKLE2, PRKCSH, PRR22, PRSS35, PRSS55, PSG1, PSG7, PTAFR, PTPDC1, PTPN7, PTPRT, QRICH2, R3HDM1, RAB38, RASSF7, RBFA, REXO4, RGS12, RHPN2, RMC1, RNF175, RNF217, ROBO3, ROS1, RPL23A, RUMY4, SACK1B, SACS, SALL2, SAPCD1, SAYSD1, SCAI, SEC23B, SENP1, SEPTIN5, SETD6, SF3A2, SGCD, SHD, SHMT1, SHROOM3, SIGLEC10, SIPA1L3, SLC10A4, SLC12A4, SLC22A8, SLC26A9, SLC2A8, SLC35A3, SLC35G5, SLC39A10, SLC39A8, SLC47A1, SLC4A11, SLC6A13, SLC6A20, SLC71A2, SLCO2A1, SLCO4A1, SLIRP, SMCR8, SNTG1, SNX14, SPARC, SPATA31D1, SPATA31E1, SPMIP5, SPMIP7, ST7, STAB2, STAMBPL1, STAU1, STK10, SYNE2, SYTL2, TACC2, TAF5, TANC1, TAPBP, TBC1D20, TDRD6, TEAD2, TEX2, TFPI2, THAP10, THAP6, TM4SF5, TMEM121B, TMEM132C, TMEM214, TMEM81, TMPRSS13, TNFRSF1A, TNIP1, TNP2, TOR3A, TPH1, TPSAB1, TRAPPC8, TRPM1, TSPEAR, TSPOAP1, TSPY2, TSPYL1, TSR1, TSSK3, TTC28, TTI1, TTN, TTYH3, TUBA3E, TXLNA, TXNDC8, UACA, UNC13D, UNC45B, USP17L18, USP17L2, UTRN, VCX3B, VPS13B, VSIG10L, WDR1, WDR81, WFS1, WRN, YARS1, ZBED4, ZBTB6, ZFAT, ZKSCAN2, ZKSCAN4, ZNF335, ZNF407, ZNF486, ZNF512, ZNF594, ZNF705G, ZNF717, ZNF732, ZNF772, ZNF839, ZNF875, ZZEF1
Column: EMMM-15-e17078-s005.xlsx-Hets-ENSG
Caption: the NHLBI Exome Sequencing Project, and an in‐house database of 197 sequenced samples (Dataset **EV1**)  Dataset EV1  Click here for additional data file

Genes (448): AACS, ABCA5, ABCA6, ABCA9, ABCC2, ABHD11, ABHD16A, ABI3BP, ACOT12, ADAMTS12, ADAMTS6, ADAMTSL3, ADAMTSL5, ADCY8, ADGB, ADGRA2, ADGRD2, ADGRG7, ADGRV1, AFF1, AGAP2, AGBL1, AGMO, AHNAK, AHNAK2, AKAP13, AKAP17A, ANKRD30A, ANKRD35, ANKRD50, ARFGEF3, ARHGEF11, ARHGEF40, ARID3B, ARSG, ATP10D, ATP13A4, ATP2C2, ATP5MF, AVIL, B3GALT5, BCAM, BCL9L, BCLAF1, BDP1, BEND6, BHLHE22, BLVRA, BMP8A, BMPER, BRI3BP, BRWD1, BTD, C1RL, C5orf52, C8A, C8B, C8orf48, CABIN1, CACNA2D4, CADPS, CAPN11, CASKIN2, CASP2, CASP5, CASS4, CCDC158, CCDC27, CCDC74B, CCDC9B, CCP110, CD163L1, CDCA7L, CEACAM1, CECR2, CELSR2, CEP57L1, CES3, CFAP54, CFAP70, CHDH, CHRNB3, CIDEC, CIMIP2B, CLCA4, CLCN1, CLCNKB, CLDN4, CLEC16A, CMYA5, CNOT12, COG5, COL14A1, COL2A1, COL4A1, COL7A1, COQ9, COX14, CPA4, CPE, CPNE7, CPO, CREB3, CROCC, CSF3R, CST5, CTCFL, CX3CL1, CYP2B6, CYP2E1, CYP4F8, CYTH3, DAB2, DACT1, DGCR2, DGKI, DLG5, DMKN, DNAAF8, DNAH14, DNAH3, DNAH8, DOCK8, DOK3, DPPA4, DYNLT4, DZANK1, E2F8, ECSIT, EDC3, EFNA3, ELMO1, ENDOU, EPB41, EPB41L4A, EPS15L1, EPYC, ERCC6, ERI2, EXOSC9, F2RL1, F7, FAM110C, FAM186A, FAM217A, FANCG, FANCL, FASN, FAT4, FBN1, FBXO34, FCRL3, FHIP2B, FHOD1, FNDC1, FRG2B, FRYL, FUOM, GALR1, GATAD2A, GDPD3, GEMIN6, GGCT, GGT5, GGT6, GJB3, GLRX5, GNA13, GOLGA6L6, GPR137B, GPR151, GPR37L1, GPX5, GSDMD, GSTT2B, GTPBP1, GTPBP3, GUCY1B1, HACD3, HAO2, HDC, HELZ2, HEPACAM2, HERC1, HK3, HMGXB3, HMOX2, HPS1, HPS4, HRNR, HSPA2, ICAM1, IFT122, IL17RA, IL36R, IL37, ILDR1, ILF3, IMP3, INPP5D, INSR, IQCC, IQCF6, ISG20L2, ITGA9, ITPKB, JAKMIP3, KARS1, KAZN, KCNMB3, KDELR3, KDM4D, KHNYN, KIAA1614, KIAA2013, KLHDC9, KLHL22, KLHL33, KRTAP10-1, KRTAP10-11, KSR2, LAIR2, LAMA2, LARGE1, LARP1, LCAT, LCE6A, LILRA2, LILRA4, LRGUK, LRP1B, LRRC19, LRTM3, LSG1, LYST, MAGEC1, MAML1, MASTL, MCF2L, MCM10, MEI1, MFSD6, MGA, MNMIP1, MOGAT2, MORC3, MRPL11, MT-ATP6, MYH1, MYH4, MYL10, MYOZ1, MZT2A, NDUFV1, NECTIN2, NES, NFAT5, NFIC, NIPAL1, NIPSNAP3A, NLRP1, NLRP5, NOTCH1, NPFFR2, NUP155, NUP205, NUTM2D, OAZ3, OGFOD1, OPRM1, ORC3, OXLD1, P3H3, PARK7, PARM1, PARP9, PCNX4, PDE4A, PERP, PFKP, PGLYRP3, PHF3, PHLPP2, PHRF1, PHYH, PIWIL4, PLB1, PLCG2, PLCH1, PLD3, PLEKHA4, PLEKHG3, PLXNA4, PMFBP1, POLK, POLN, POTEE, POTEF, PPM1H, PRAMEF1, PRAMEF12, PRAMEF17, PRAMEF5, PRB2, PRB3, PRICKLE2, PRKCSH, PRR22, PRSS35, PRSS55, PSG1, PSG7, PTAFR, PTPDC1, PTPN7, PTPRT, QRICH2, R3HDM1, RAB38, RASSF7, RBFA, REXO4, RGS12, RHPN2, RMC1, RNF175, RNF217, ROBO3, ROS1, RUMY4, SACK1B, SACS, SALL2, SAPCD1, SAYSD1, SCAI, SEC23B, SENP1, SETD6, SF3A2, SGCD, SHD, SHMT1, SHROOM3, SIGLEC10, SIPA1L3, SLC10A4, SLC12A4, SLC22A8, SLC26A9, SLC2A8, SLC35A3, SLC35G4, SLC39A10, SLC39A8, SLC47A1, SLC4A11, SLC6A13, SLC6A20, SLC71A2, SLCO2A1, SLCO4A1, SLIRP, SMCR8, SNTG1, SNX14, SPATA31A3, SPATA31D1, SPATA31E1, SPMIP5, SPMIP7, SRP19, STAB2, STAMBPL1, STAU1, STK10, SYNE2, SYTL2, TACC2, TAF5, TANC1, TAPBP, TBC1D20, TDRD6, TEAD2, TEX2, TFPI2, THAP10, THAP6, TM4SF5, TMEM121B, TMEM132C, TMEM214, TMEM81, TMPRSS13, TNFRSF1A, TNIP1, TNP2, TOR3A, TPH1, TPSAB1, TPTE, TRAPPC8, TRPM1, TSPEAR, TSPOAP1, TSPY2, TSPYL1, TSR1, TSSK2, TSSK3, TTC28, TTI1, TTN, TTYH3, TUBA3E, TXLNA, TXNDC8, UACA, UNC13D, UNC45B, USP17L3, UTRN, VCX3B, VPS13B, VSIG10L, WDR1, WDR81, WFS1, WRN, YARS1, ZBED4, ZBTB6, ZFAT, ZKSCAN2, ZKSCAN4, ZNF229, ZNF335, ZNF407, ZNF486, ZNF512, ZNF594, ZNF705G, ZNF732, ZNF772, ZNF839, ZNF875, ZZEF1
Column: EMMM-15-e17078-s005.xlsx-Hets-Entrez_Gene_Name
Caption: the NHLBI Exome Sequencing Project, and an in‐house database of 197 sequenced samples (Dataset **EV1**)  Dataset EV1  Click here for additional data file

Genes (302): AACS, ABCA5, ABCA6, ABCA9, ABHD16A, ABI3BP, ADAMTS12, ADAMTS6, ADAMTS7, ADAMTSL5, ADCY8, ADGRA2, ADGRG7, ADGRV1, AFF1, AGAP2, AKAP13, ANKRD30A, ANKRD35, ANKRD50, AQP7, ARHGAP11B, ARHGEF40, ARSG, ATP10D, ATP13A4, ATP2C2, ATP5MF, AVIL, B3GALT5, BCL9L, BCLAF1, BDP1, BMP8A, BMPER, BTD, C1RL, C5orf52, C8A, C8B, C8orf48, CABIN1, CACNA2D4, CADPS, CAPN11, CASP5, CCDC158, CCDC27, CCDC74B, CD163L1, CEACAM1, CECR2, CEP57L1, CES3, CFAP54, CFAP70, CHDH, CHRNB3, CIDEC, CIMIP2B, CLCNKB, CLDN4, CLEC16A, CNOT12, COL2A1, COL4A1, COL7A1, COX14, CPA4, CPE, CPNE7, CPO, CST5, CTCFL, CYP2B6, CYP4F8, DACT1, DGCR2, DGKI, DMKN, DNAAF8, DNAH8, DOCK8, DOK3, DPPA4, DYNLT4, DZANK1, E2F8, ECSIT, EFNA3, ELMO1, ENDOU, EPB41, EPS15L1, ERCC6, ESS2, EXOSC9, F2RL1, F7, FAM110C, FAM186A, FAM217A, FANCL, FBXO34, FRG2B, FRYL, FUOM, GATAD2A, GDPD3, GEMIN6, GGCT, GGT5, GGT6, GJB3, GNA13, GPR137B, GPX5, GSTT2, GTPBP1, GTPBP3, GUCY1B1, HACD3, HAO2, HDC, HEPACAM2, HERC1, HK3, HMGXB3, HPS4, HSPA2, ICAM1, IFT122, IL17RA, IL36R, ILDR1, ILF3, IMP3, INSR, IQCC, IQCF6, ISG20L2, ITGA9, ITPKB, KCNMB3, KDELR3, KIAA1614, KIAA2013, KLHL22, KLHL33, KRTAP10-1, KSR2, LAMA2, LARGE1, LCAT, LILRA2, LRGUK, LRRC19, LSG1, MAGEC1, MCF2L, MCM10, MEI1, MFSD6, MGA, MNMIP1, MROH1, MRPL11, MYH1, MZT2B, NBPF10, NBPF12, NDUFV1, NES, NFAT5, NFIC, NIPAL1, NLRP1, NUP155, NUTM2D, OAZ3, OGFOD1, ORC3, OXLD1, PARK7, PARM1, PARP9, PCNX4, PERP, PFKP, PHF3, PHLPP2, PHRF1, PHYH, PIWIL4, PLCG2, PLD3, PLEKHG3, PMFBP1, POLN, POTEF, PRAMEF1, PRAMEF12, PRAMEF17, PRAMEF5, PRAMEF6, PRB1, PRB3, PRICKLE2, PRKCSH, PRR22, PRSS55, PSG1, PTPN7, PTPRT, QRICH2, R3HDM1, RAB38, RGS12, RHPN2, RMC1, RNF175, RNF217, ROBO3, ROS1, RPL23A, SALL2, SAPCD1, SAYSD1, SEC23B, SENP1, SETD6, SGCD, SHD, SHMT1, SLC10A4, SLC12A4, SLC22A8, SLC26A9, SLC2A8, SLC35A3, SLC39A10, SLC39A8, SLC47A1, SLC4A11, SLC6A13, SLC6A20, SLC71A2, SLCO2A1, SLCO4A1, SMCR8, SNTG1, SNX14, SPATA31A3, SPATA31D1, SPATA31E1, SPMIP5, SPMIP7, ST7, STAMBPL1, SYNE2, TACC2, TAPBP, TDRD6, TEAD2, TFPI2, THAP10, THAP6, TM4SF5, TMEM121B, TMEM132C, TMEM81, TMPRSS13, TNFRSF1A, TNIP1, TNP2, TPH1, TPTE, TRPM1, TSPEAR, TSPY2, TSPYL1, TTN, TUBA3E, TXNDC8, UACA, UNC13D, VCX3B, VSIG10L, WDR81, WFS1, YARS1, ZFAT, ZKSCAN2, ZNF229, ZNF335, ZNF512, ZNF705G, ZNF717, ZNF732, ZNF772, ZNF839, ZNF875
Column: EMMM-15-e17078-s005.xlsx-Hets-GeneNames
Caption: the NHLBI Exome Sequencing Project, and an in‐house database of 197 sequenced samples (Dataset **EV1**)  Dataset EV1  Click here for additional data file

Paper: PMC10165362
